Source: Rummagene, which extracts columns of genes from supplementary tables. Genes are given as human symbols even where the study used another organism, and not in the table's order.

Genes (13): PRKCQ FGFR4 PTPRJ IL4R PLA2G7 MBL2 DMD IGSF3 CD36 ABCD1 SERPINA7 GHRL COQ2
Column: ADVS-13-e14365-s001.docx-2-Gene

Paper: PMC13588049
